Paper: PMC7796998
Source: Rummagene, which extracts columns of genes from supplementary tables. Genes are given as human symbols even where the study used another organism, and not in the table's order.

Column: NIHMS1646233-supplement-1.xlsx-Supplementary_Table_4-Supplementary_Table_4
Caption: RNAs per domain (1,402 transcription factor targets, 481 kinase targets, 176 epigenetic targets; see **Supplementary Tables 1**)
Genes (2065): AAK1, ABL1, ABL2, ACAT1, ACVR1, ACVR1B, ACVR1C, ACVR2A, ACVRL1, ADCK1, ADCK2, ADCK5, ADNP, AHR, AHRR, AIRE, AK1, AK2, AK3, AKT1, AKT2, AKT3, ALK, ALX1, ALX3, ALX4, AMHR2, ANKK1, AR, ARAF, ARGFX, ARID1A, ARID1B, ARID2, ARID3A, ARID3B, ARID3C, ARID4A, ARID5A, ARID5B, ARNT, ARNT2, ARX, ASCL1, ASCL2, ASCL3, ASCL4, ASH1L, ATAD2, ATAD2B, ATAT1, ATF1, ATF2, ATF3, ATF4, ATF5, ATF6, ATF6B, ATF7, ATM, ATOH1, ATOH7, ATOH8, ATR, ATRX, AURKA, AURKB, AURKC, AXL, BACH1, BACH2, BARHL1, BARHL2, BARX1, BARX2, BATF, BATF2, BATF3, BAZ1A, BAZ1B, BAZ2A, BAZ2B, BBX, BCL11A, BCL11B, BCL6, BCL6B, BCR, BHLHA15, BHLHA9, BHLHE22, BHLHE23, BHLHE40, BHLHE41, BLK, BMAL1, BMAL2, BMP2K, BMPR1A, BMPR1B, BMPR2, BNC2, BPTF, BRAF, BRD1, BRD2, BRD3, BRD4, BRD8, BRD9, BRDT, BRPF1, BRPF3, BRSK1, BRSK2, BRWD1, BRWD3, BSX, BTK, BUB1, BUB1B, CAMK1, CAMK1D, CAMK1G, CAMK2A, CAMK2B, CAMK2D, CAMK2G, CAMK4, CAMKK1, CAMKK2, CAMKV, CAMTA1, CAMTA2, CARHSP1, CARM1, CASK, CBFB, CDC42BPA, CDC42BPB, CDC42BPG, CDC5L, CDC7, CDIP1, CDK1, CDK10, CDK11A, CDK11B, CDK12, CDK13, CDK14, CDK15, CDK16, CDK17, CDK18, CDK2, CDK20, CDK3, CDK4, CDK5, CDK6, CDK7, CDK9, CDKL1, CDKL2, CDKL3, CDKL4, CDKL5, CDX1, CDX2, CDX4, CEBPA, CEBPB, CEBPD, CEBPE, CEBPG, CEBPZ, CECR2, CERS2, CERS3, CERS4, CERS5, CERS6, CHD1, CHD1L, CHD2, CHD3, CHD4, CHD5, CHD6, CHD7, CHD8, CHD9, CHEK1, CHEK2, CHUK, CIC, CILK1, CIT, CLK1, CLK2, CLK3, CLK4, CLOCK, COQ8A, COQ8B, CREB1, CREB3, CREB3L1, CREB3L2, CREB3L3, CREB3L4, CREB5, CREBBP, CREBL2, CREM, CRX, CSDC2, CSDE1, CSF1R, CSK, CSNK1A1, CSNK1D, CSNK1E, CSNK1G1, CSNK1G2, CSNK1G3, CSNK2A1, CSNK2A2, CTCF, CTCFL, CUX1, CUX2, DAPK1, DAPK2, DAPK3, DBP, DBX1, DBX2, DCLK1, DCLK2, DCLK3, DDIT3, DDR1, DDR2, DEAF1, DLX1, DLX2, DLX3, DLX4, DLX5, DLX6, DMBX1, DMPK, DMRT1, DMRT2, DMRT3, DMRTA1, DMRTA2, DMRTB1, DMRTC2, DMTF1, DNAJC1, DNAJC2, DOT1L, DPRX, DRGX, DSTYK, DUXA, DYRK1A, DYRK1B, DYRK2, DYRK3, DYRK4, E2F1, E2F2, E2F3, E2F4, E2F5, E2F6, E2F7, E2F8, E4F1, EAF2, EBF1, EBF2, EBF3, EBF4, EEF2K, EGFR, EGR1, EGR2, EGR3, EGR4, EHF, EHMT1, EHMT2, EIF2AK1, EIF2AK2, EIF2AK3, EIF2AK4, ELF1, ELF2, ELF3, ELF4, ELF5, ELK1, ELK3, ELK4, ELP3, EMX1, EMX2, EN1, EN2, EOMES, EP300, EP400, EPHA1, EPHA10, EPHA2, EPHA3, EPHA4, EPHA5, EPHA6, EPHA7, EPHA8, EPHB1, EPHB2, EPHB3, EPHB4, EPHB6, ERBB2, ERBB3, ERBB4, ERCC6, ERF, ERG, ERN1, ESR1, ESR2, ESRRA, ESRRB, ESRRG, ESX1, ETS1, ETS2, ETV1, ETV2, ETV3, ETV4, ETV5, ETV6, ETV7, EVX1, EVX2, EZH1, EZH2, FASTK, FER, FERD3L, FES, FEV, FEZF1, FEZF2, FGFR1, FGFR2, FGFR3, FGFR4, FGR, FIGLA, FIZ1, FLI1, FLT1, FLT3, FLT4, FOS, FOSB, FOSL1, FOSL2, FOXA1, FOXA2, FOXA3, FOXB1, FOXB2, FOXC1, FOXC2, FOXD1, FOXD2, FOXD3, FOXD4, FOXD4L1, FOXD4L5, FOXD4L6, FOXE1, FOXE3, FOXF1, FOXF2, FOXG1, FOXH1, FOXI1, FOXI2, FOXJ1, FOXJ2, FOXJ3, FOXK1, FOXK2, FOXL1, FOXL2, FOXM1, FOXN1, FOXN2, FOXN3, FOXN4, FOXO1, FOXO3, FOXO4, FOXO6, FOXP1, FOXP2, FOXP3, FOXP4, FOXQ1, FOXR1, FOXR2, FOXS1, FRK, FYN, GABPA, GAK, GATA1, GATA2, GATA3, GATA4, GATA5, GATA6, GATAD2B, GBX1, GBX2, GCK, GCM1, GCM2, GFI1, GLI1, GLI2, GLI3, GLI4, GLIS1, GLIS2, GLIS3, GMEB1, GMEB2, GRHL1, GRHL2, GRHL3, GRK2, GRK3, GRK4, GRK5, GRK6, GSC, GSC2, GSK3A, GSK3B, GSX1, GSX2, GTF3A, GTF3C4, GUCY2D, GUCY2F, GZF1, HAND1, HAND2, HASPIN, HAT1, HBP1, HCK, HDAC1, HDAC10, HDAC11, HDAC2, HDAC3, HDAC4, HDAC5, HDAC6, HDAC7, HDAC8, HDAC9, HDX, HELLS, HELT, HES1, HES2, HES3, HES4, HES5, HES6, HES7, HESX1, HEY1, HEY2, HEYL, HHEX, HIC1, HIC2, HIF1A, HIF1AN, HINFP, HIPK1, HIPK2, HIPK3, HIPK4, HIVEP1, HIVEP2, HIVEP3, HLF, HLTF, HLX, HMBOX1, HMG20A, HMG20B, HMGB1, HMGB2, HMGB3, HMGXB3, HMGXB4, HMX1, HMX2, HMX3, HNF1A, HNF1B, HNF4A, HNF4G, HOMEZ, HOPX, HOXA1, HOXA10, HOXA11, HOXA13, HOXA2, HOXA3, HOXA4, HOXA5, HOXA6, HOXA7, HOXA9, HOXB1, HOXB13, HOXB2, HOXB3, HOXB4, HOXB5, HOXB6, HOXB7, HOXB8, HOXB9, HOXC10, HOXC11, HOXC12, HOXC13, HOXC4, HOXC5, HOXC6, HOXC8, HOXC9, HOXD1, HOXD10, HOXD11, HOXD12, HOXD13, HOXD3, HOXD4, HOXD8, HOXD9, HR, HSF1, HSF2, HSF4, HSFX2, HSFY2, HSPBAP1, HUNK, ID1, ID2, ID3, ID4, IGF1R, IKBKB, IKBKE, IKZF1, IKZF2, IKZF3, IKZF4, IKZF5, ILK, INO80, INSM1, INSM2, INSR, INSRR, IRAK1, IRAK2, IRAK3, IRAK4, IRF1, IRF2, IRF3, IRF4, IRF5, IRF6, IRF7, IRF8, IRF9, IRX1, IRX2, IRX3, IRX4, IRX5, IRX6, ISL1, ISL2, ISX, ITK, JAK1, JAK2, JAK3, JARID2, JDP2, JMJD1C, JMJD4, JMJD6, JMJD7, JMJD8, JUN, JUNB, JUND, KALRN, KAT2A, KAT2B, KAT5, KAT6A, KAT6B, KAT7, KAT8, KDM1A, KDM1B, KDM2A, KDM2B, KDM3A, KDM3B, KDM4A, KDM4B, KDM4C, KDM4D, KDM5A, KDM5B, KDM5C, KDM5D, KDM6A, KDM6B, KDM7A, KDM8, KDR, KIT, KLF1, KLF10, KLF11, KLF12, KLF13, KLF14, KLF15, KLF16, KLF17, KLF2, KLF3, KLF4, KLF5, KLF6, KLF7, KLF8, KLF9, KMT2A, KMT2B, KMT2C, KMT2D, KMT2E, KMT5A, KMT5B, KMT5C, KSR1, KSR2, L3MBTL1, L3MBTL4, LATS1, LATS2, LBX1, LBX2, LCK, LCOR, LCORL, LEF1, LEUTX, LHX1, LHX2, LHX3, LHX4, LHX5, LHX6, LHX8, LHX9, LIMK1, LIMK2, LIN28A, LIN28B, LITAF, LMTK1, LMTK2, LMTK3, LMX1A, LMX1B, LRRK1, LRRK2, LTK, LYL1, LYN, MAF, MAFA, MAFB, MAFF, MAFG, MAFK, MAK, MAP2K1, MAP2K2, MAP2K3, MAP2K4, MAP2K5, MAP2K6, MAP2K7, MAP3K1, MAP3K10, MAP3K11, MAP3K12, MAP3K13, MAP3K14, MAP3K2, MAP3K20, MAP3K3, MAP3K4, MAP3K5, MAP3K6, MAP3K7, MAP3K8, MAP3K9, MAP4K1, MAP4K3, MAP4K4, MAP4K5, MAPK1, MAPK10, MAPK11, MAPK12, MAPK13, MAPK14, MAPK15, MAPK3, MAPK6, MAPK7, MAPK8, MAPK9, MAPKAPK2, MAPKAPK3, MAPKAPK5, MARK1, MARK2, MARK3, MARK4, MAST1, MAST2, MAST3, MAST4, MASTL, MATK, MAX, MAZ, MBD1, MBD2, MBD3, MBD4, MECOM, MECP2, MEF2A, MEF2B, MEF2C, MEF2D, MEIS1, MEIS2, MEIS3, MELK, MEOX1, MEOX2, MERTK, MESP1, MESP2, MET, MGA, MIER3, MINK1, MITF, MIXL1, MKNK1, MKNK2, MLKL, MLX, MLXIP, MLXIPL, MNT, MNX1, MOK, MOS, MSC, MSGN1, MST1R, MSX1, MSX2, MTA1, MTA2, MTA3, MTF1, MTOR, MUSK, MXD1, MXD3, MXD4, MXI1, MYB, MYBL1, MYBL2, MYC, MYCL, MYCN, MYF5, MYF6, MYLK2, MYLK3, MYLK4, MYNN, MYO3A, MYO3B, MYOD1, MYOG, MYRF, MYSM1, MYT1, MYT1L, MZF1, NANOG, NAT10, NCOA1, NCOA2, NCOA3, NCOR1, NCOR2, NEK1, NEK10, NEK11, NEK2, NEK3, NEK4, NEK5, NEK6, NEK7, NEK8, NEK9, NEUROD1, NEUROD2, NEUROD4, NEUROD6, NEUROG1, NEUROG2, NEUROG3, NFAT5, NFATC1, NFATC2, NFATC3, NFATC4, NFE2, NFE2L1, NFE2L2, NFE2L3, NFIA, NFIB, NFIC, NFIL3, NFIX, NFKB1, NFKB2, NFX1, NFXL1, NFYA, NFYB, NFYC, NHLH1, NHLH2, NIM1K, NKX3-1, NLK, NOBOX, NOTO, NPAS1, NPAS2, NPAS3, NPAS4, NPR1, NPR2, NR0B1, NR0B2, NR1D1, NR1D2, NR1H2, NR1H3, NR1I2, NR1I3, NR2C1, NR2C2, NR2E1, NR2E3, NR2F1, NR2F2, NR2F6, NR3C1, NR3C2, NR4A1, NR4A2, NR4A3, NR5A1, NR5A2, NR6A1, NRBP1, NRBP2, NRF1, NRK, NRL, NSD1, NSD2, NSD3, NTRK1, NTRK2, NTRK3, NUAK1, NUAK2, OBSCN, OLIG1, OLIG2, OLIG3, ONECUT1, ONECUT2, ONECUT3, OSR1, OSR2, OTP, OTX1, OTX2, OVOL1, OVOL2, OVOL3, OXSR1, PADI4, PAK1, PAK2, PAK3, PAK4, PAK5, PAK6, PASK, PATZ1, PAX1, PAX2, PAX3, PAX4, PAX5, PAX6, PAX7, PAX8, PAX9, PBK, PBRM1, PBX1, PBX2, PBX3, PBX4, PCNA, PDGFRA, PDGFRB, PDIK1L, PDK1, PDK2, PDK3, PDK4, PDPK1, PDX1, PGR, PHF2, PHF8, PHKG1, PHKG2, PHOX2A, PHOX2B, PIAS1, PIAS2, PIAS3, PIAS4, PIK3R4, PIM1, PIM2, PIM3, PINK1, PITX1, PITX2, PITX3, PKMYT1, PKN1, PKN2, PKN3, PKNOX1, PKNOX2, PLAG1, PLAGL1, PLAGL2, PLK1, PLK2, PLK3, PLK4, PMS1, PNCK, POLR2A, POLR2D, POMK, POU1F1, POU2F1, POU2F2, POU2F3, POU3F1, POU3F2, POU3F3, POU3F4, POU4F1, POU4F2, POU4F3, POU5F1, POU5F1B, POU6F1, POU6F2, PPARA, PPARD, PPARG, PRDM1, PRDM12, PRDM13, PRDM14, PRDM15, PRDM16, PRDM2, PRDM4, PRDM5, PRDM6, PRDM8, PRDM9, PRKAA1, PRKAA2, PRKACA, PRKACB, PRKACG, PRKCA, PRKCB, PRKCD, PRKCE, PRKCG, PRKCH, PRKCI, PRKCQ, PRKCZ, PRKD1, PRKD2, PRKD3, PRKDC, PRKG1, PRKG2, PRKX, PRMT1, PRMT2, PRMT3, PRMT5, PRMT6, PRMT7, PRMT8, PRMT9, PROP1, PROX1, PROX2, PRP4K, PRRX1, PRRX2, PSKH1, PSKH2, PTF1A, PTK2, PTK2B, PTK6, PTK7, RAD54L, RAD54L2, RAF1, RARA, RARB, RARG, RAX, RAX2, RBAK, RCOR1, RCOR2, RCOR3, REL, RELA, RELB, REPIN1, RERE, REST, RET, RFX1, RFX2, RFX3, RFX4, RFX5, RFX6, RFX7, RHOXF1, RHOXF2B, RIOK1, RIOK2, RIOK3, RIOX1, RIOX2, RIPK1, RIPK2, RIPK3, RIPK4, RNASEL, RNF138, ROCK1, ROCK2, ROR1, ROR2, RORA, RORB, RORC, ROS1, RPA3, RPL23A, RPL9, RPS6KA1, RPS6KA2, RPS6KA3, RPS6KA4, RPS6KA5, RPS6KA6, RPS6KB1, RPS6KB2, RPS6KL1, RREB1, RSKR, RUNX1, RUNX2, RUNX3, RXRA, RXRB, RXRG, RYK, SALL1, SALL2, SALL3, SALL4, SATB1, SATB2, SBK1, SBK2, SBK3, SCRT1, SCRT2, SCX, SCYL1, SCYL2, SCYL3, SEBOX, SETD1A, SETD1B, SETD2, SETD4, SETD5, SETD6, SETD7, SETDB1, SETDB2, SETMAR, SGK1, SGK2, SGK3, SHOX, SHOX2, SHPRH, SIK1, SIK2, SIK3, SIM1, SIRT1, SIRT2, SIRT3, SIRT4, SIRT5, SIRT6, SIRT7, SIX1, SIX2, SIX3, SIX4, SIX5, SIX6, SLK, SMAD1, SMAD2, SMAD3, SMAD4, SMAD5, SMAD6, SMAD7, SMAD9, SMARCA2, SMARCA4, SMARCAD1, SMARCAL1, SMARCE1, SMG1, SMYD1, SMYD2, SMYD3, SMYD4, SMYD5, SNAI1, SNAI2, SNAI3, SNAPC4, SNRK, SOHLH1, SOHLH2, SOX1, SOX10, SOX11, SOX12, SOX13, SOX14, SOX15, SOX17, SOX18, SOX2, SOX21, SOX3, SOX30, SOX4, SOX5, SOX6, SOX7, SOX8, SOX9, SP1, SP100, SP110, SP140, SP140L, SP2, SP3, SP4, SP5, SP6, SP7, SP8, SP9, SPDEF, SPEG, SPI1, SPIB, SPIC, SPZ1, SRC, SRCAP, SREBF1, SREBF2, SRF, SRMS, SRPK3, SRY, SSRP1, ST18, STAT1, STAT2, STAT3, STAT4, STAT5A, STAT5B, STAT6, STK10, STK11, STK16, STK17A, STK17B, STK24, STK25, STK26, STK3, STK31, STK32A, STK32B, STK32C, STK33, STK35, STK36, STK38, STK38L, STK39, STK4, STK40, STKLD1, STRADA, STYK1, SUB1, SUV39H1, SUV39H2, SYK, TADA2A, TADA2B, TAF1, TAL1, TAL2, TAOK1, TAOK2, TAOK3, TBCK, TBK1, TBR1, TBX1, TBX10, TBX15, TBX18, TBX19, TBX2, TBX20, TBX21, TBX22, TBX3, TBX4, TBX5, TBX6, TBXT, TCF12, TCF15, TCF21, TCF23, TCF3, TCF4, TCF7, TCF7L1, TCF7L2, TEAD1, TEAD2, TEAD3, TEAD4, TEC, TEF, TEK, TERB1, TERF1, TERF2, TESK1, TESK2, TET1, TET2, TET3, TEX14, TFAM, TFAP2A, TFAP2B, TFAP2C, TFAP2D, TFAP2E, TFAP4, TFCP2, TFCP2L1, TFDP1, TFDP2, TFDP3, TFE3, TFEB, TFEC, TGFBR2, TGIF1, TGIF2, TGIF2LX, TGIF2LY, THAP1, THAP10, THAP11, THAP12, THAP2, THAP3, THAP4, THAP5, THAP6, THAP7, THAP8, THAP9, THRA, THRB, TIE1, TLK1, TLK2, TLX1, TLX2, TLX3, TNIK, TNK1, TNK2, TNNI3K, TOX, TOX2, TOX3, TOX4, TP53, TP63, TP73, TRERF1, TRIB1, TRIB2, TRIB3, TRIM24, TRIM28, TRIM33, TRIM66, TRIO, TRPM6, TRPM7, TRPS1, TRRAP, TSC22D1, TSC22D2, TSC22D3, TSC22D4, TSHZ1, TSHZ3, TSSK1B, TSSK2, TSSK3, TSSK4, TSSK6, TTBK1, TTBK2, TTF1, TTF2, TTK, TTN, TUB, TULP1, TULP2, TULP3, TULP4, TWIST1, TWIST2, TXK, TYK2, TYRO3, UBP1, UBTF, UBTFL1, UHMK1, ULK1, ULK2, ULK3, ULK4, UNCX, USF1, USF2, USF3, UTY, VAX1, VAX2, VDR, VENTX, VEZF1, VRK1, VRK2, VRK3, VSX1, VSX2, WEE1, WEE2, WHR1, WNK1, WNK2, WNK3, WNK4, WT1, XBP1, YBX1, YBX2, YBX3, YES1, YY1, YY2, ZAP70, ZBED1, ZBED2, ZBED3, ZBED4, ZBTB1, ZBTB10, ZBTB11, ZBTB12, ZBTB14, ZBTB16, ZBTB17, ZBTB18, ZBTB2, ZBTB20, ZBTB21, ZBTB24, ZBTB25, ZBTB26, ZBTB3, ZBTB32, ZBTB33, ZBTB34, ZBTB35, ZBTB37, ZBTB38, ZBTB4, ZBTB40, ZBTB41, ZBTB42, ZBTB43, ZBTB44, ZBTB45, ZBTB46, ZBTB47, ZBTB48, ZBTB49, ZBTB6, ZBTB7A, ZBTB7B, ZBTB7C, ZBTB8A, ZEB1, ZEB2, ZFAT, ZFHX3, ZFHX4, ZFP1, ZFP14, ZFP2, ZFP28, ZFP3, ZFP30, ZFP36, ZFP36L1, ZFP37, ZFP41, ZFP42, ZFP57, ZFP62, ZFP64, ZFP69, ZFP69B, ZFP82, ZFP90, ZFP91, ZFP92, ZFPM1, ZFPM2, ZFX, ZFY, ZGLP1, ZHX1, ZHX2, ZHX3, ZIC1, ZIC2, ZIC3, ZIC4, ZIC5, ZIK1, ZIM2, ZIM3, ZKSCAN1, ZKSCAN2, ZKSCAN3, ZKSCAN4, ZKSCAN5, ZKSCAN7, ZKSCAN8, ZMIZ1, ZMIZ2, ZMYND11, ZMYND8, ZNF10, ZNF100, ZNF101, ZNF107, ZNF112, ZNF114, ZNF117, ZNF12, ZNF121, ZNF124, ZNF132, ZNF133, ZNF134, ZNF135, ZNF136, ZNF138, ZNF14, ZNF140, ZNF141, ZNF142, ZNF143, ZNF146, ZNF148, ZNF154, ZNF155, ZNF157, ZNF16, ZNF160, ZNF165, ZNF169, ZNF17, ZNF174, ZNF175, ZNF177, ZNF18, ZNF180, ZNF181, ZNF182, ZNF184, ZNF189, ZNF19, ZNF195, ZNF197, ZNF2, ZNF20, ZNF200, ZNF202, ZNF205, ZNF207, ZNF208, ZNF211, ZNF212, ZNF213, ZNF214, ZNF215, ZNF217, ZNF219, ZNF22, ZNF221, ZNF222, ZNF223, ZNF224, ZNF225, ZNF226, ZNF227, ZNF229, ZNF23, ZNF230, ZNF232, ZNF233, ZNF234, ZNF235, ZNF236, ZNF239, ZNF24, ZNF248, ZNF25, ZNF250, ZNF251, ZNF253, ZNF254, ZNF256, ZNF257, ZNF26, ZNF263, ZNF264, ZNF266, ZNF267, ZNF268, ZNF273, ZNF274, ZNF275, ZNF276, ZNF277, ZNF28, ZNF280D, ZNF281, ZNF282, ZNF283, ZNF284, ZNF285, ZNF286A, ZNF287, ZNF292, ZNF296, ZNF3, ZNF30, ZNF300, ZNF302, ZNF304, ZNF311, ZNF317, ZNF318, ZNF319, ZNF32, ZNF320, ZNF322, ZNF324, ZNF324B, ZNF329, ZNF331, ZNF333, ZNF334, ZNF335, ZNF337, ZNF33A, ZNF33B, ZNF34, ZNF341, ZNF343, ZNF345, ZNF347, ZNF35, ZNF354A, ZNF354B, ZNF354C, ZNF358, ZNF362, ZNF366, ZNF367, ZNF37A, ZNF382, ZNF383, ZNF384, ZNF391, ZNF394, ZNF396, ZNF397, ZNF398, ZNF407, ZNF408, ZNF41, ZNF410, ZNF414, ZNF415, ZNF416, ZNF417, ZNF418, ZNF419, ZNF420, ZNF423, ZNF425, ZNF426, ZNF429, ZNF43, ZNF430, ZNF431, ZNF432, ZNF433, ZNF436, ZNF439, ZNF44, ZNF440, ZNF441, ZNF442, ZNF443, ZNF444, ZNF445, ZNF446, ZNF449, ZNF45, ZNF454, ZNF460, ZNF461, ZNF467, ZNF468, ZNF470, ZNF471, ZNF473, ZNF479, ZNF48, ZNF480, ZNF483, ZNF484, ZNF485, ZNF486, ZNF490, ZNF491, ZNF492, ZNF493, ZNF496, ZNF497, ZNF500, ZNF501, ZNF502, ZNF503, ZNF506, ZNF507, ZNF510, ZNF512B, ZNF513, ZNF514, ZNF516, ZNF517, ZNF519, ZNF521, ZNF524, ZNF526, ZNF527, ZNF528, ZNF529, ZNF530, ZNF532, ZNF534, ZNF536, ZNF540, ZNF541, ZNF543, ZNF544, ZNF546, ZNF547, ZNF548, ZNF549, ZNF550, ZNF551, ZNF552, ZNF554, ZNF555, ZNF556, ZNF557, ZNF558, ZNF559, ZNF560, ZNF561, ZNF562, ZNF563, ZNF564, ZNF565, ZNF566, ZNF567, ZNF568, ZNF569, ZNF57, ZNF570, ZNF571, ZNF572, ZNF573, ZNF574, ZNF575, ZNF576, ZNF577, ZNF579, ZNF580, ZNF581, ZNF582, ZNF583, ZNF584, ZNF585A, ZNF585B, ZNF586, ZNF587, ZNF589, ZNF592, ZNF593, ZNF594, ZNF596, ZNF597, ZNF599, ZNF600, ZNF606, ZNF607, ZNF610, ZNF611, ZNF613, ZNF614, ZNF615, ZNF616, ZNF619, ZNF620, ZNF621, ZNF623, ZNF624, ZNF625, ZNF626, ZNF627, ZNF628, ZNF629, ZNF630, ZNF639, ZNF641, ZNF646, ZNF648, ZNF649, ZNF652, ZNF653, ZNF655, ZNF658, ZNF660, ZNF662, ZNF664, ZNF665, ZNF667, ZNF668, ZNF669, ZNF670, ZNF671, ZNF672, ZNF674, ZNF675, ZNF676, ZNF677, ZNF678, ZNF679, ZNF680, ZNF681, ZNF682, ZNF683, ZNF684, ZNF687, ZNF688, ZNF689, ZNF691, ZNF692, ZNF695, ZNF696, ZNF697, ZNF699, ZNF7, ZNF70, ZNF700, ZNF701, ZNF703, ZNF705A, ZNF705D, ZNF705G, ZNF706, ZNF707, ZNF708, ZNF709, ZNF71, ZNF710, ZNF711, ZNF713, ZNF714, ZNF716, ZNF717, ZNF726, ZNF732, ZNF736, ZNF737, ZNF74, ZNF740, ZNF746, ZNF749, ZNF75A, ZNF75D, ZNF76, ZNF763, ZNF764, ZNF765, ZNF766, ZNF768, ZNF77, ZNF770, ZNF771, ZNF772, ZNF773, ZNF774, ZNF775, ZNF776, ZNF777, ZNF778, ZNF780A, ZNF780B, ZNF782, ZNF783, ZNF784, ZNF785, ZNF786, ZNF787, ZNF789, ZNF79, ZNF790, ZNF791, ZNF792, ZNF793, ZNF799, ZNF8, ZNF80, ZNF800, ZNF805, ZNF808, ZNF81, ZNF813, ZNF814, ZNF816, ZNF821, ZNF823, ZNF827, ZNF83, ZNF831, ZNF836, ZNF837, ZNF84, ZNF841, ZNF844, ZNF845, ZNF846, ZNF85, ZNF852, ZNF860, ZNF865, ZNF875, ZNF878, ZNF879, ZNF880, ZNF90, ZNF91, ZNF92, ZNF93, ZNF98, ZNF99, ZPR1, ZSCAN1, ZSCAN10, ZSCAN12, ZSCAN16, ZSCAN2, ZSCAN20, ZSCAN21, ZSCAN22, ZSCAN23, ZSCAN25, ZSCAN26, ZSCAN29, ZSCAN30, ZSCAN31, ZSCAN32, ZSCAN4, ZSCAN5A, ZSCAN5B, ZSCAN9, ZXDA, ZXDB, ZXDC, ZZZ3

Column: NIHMS1646233-supplement-1.xlsx-Supplementary_Table_4-Unnamed_3
Caption: RNAs per domain (1,402 transcription factor targets, 481 kinase targets, 176 epigenetic targets; see **Supplementary Tables 1**)
Genes (1428): ADNP, AHR, AHRR, AIRE, ALX1, ALX3, ALX4, AR, ARGFX, ARID1A, ARID1B, ARID2, ARID3A, ARID3B, ARID3C, ARID4A, ARID5A, ARID5B, ARNT, ARNT2, ARX, ASCL1, ASCL2, ASCL3, ASCL4, ATF1, ATF2, ATF3, ATF4, ATF5, ATF6, ATF6B, ATF7, ATOH1, ATOH7, ATOH8, BACH1, BACH2, BARHL1, BARHL2, BARX1, BARX2, BATF, BATF2, BATF3, BBX, BCL11A, BCL11B, BCL6, BCL6B, BHLHA15, BHLHA9, BHLHE22, BHLHE23, BHLHE40, BHLHE41, BMAL1, BNC2, BSX, CAMTA1, CAMTA2, CARHSP1, CBFB, CDC5L, CDIP1, CDK1, CDK9, CDX1, CDX2, CDX4, CEBPA, CEBPB, CEBPD, CEBPE, CEBPG, CEBPZ, CERS2, CERS3, CERS4, CERS5, CERS6, CIC, CLOCK, CREB1, CREB3, CREB3L1, CREB3L2, CREB3L3, CREB3L4, CREB5, CREBL2, CREM, CRX, CSDC2, CSDE1, CTCF, CTCFL, CUX1, CUX2, DBP, DBX1, DBX2, DDIT3, DEAF1, DLX1, DLX2, DLX3, DLX4, DLX5, DLX6, DMBX1, DMRT1, DMRT2, DMRT3, DMRTA1, DMRTA2, DMRTB1, DMRTC2, DMTF1, DNAJC1, DNAJC2, DPRX, DRGX, DUXA, E2F1, E2F2, E2F3, E2F4, E2F5, E2F6, E2F7, E2F8, E4F1, EAF2, EBF1, EBF2, EBF3, EBF4, EGR1, EGR2, EGR3, EGR4, EHF, ELF1, ELF2, ELF3, ELF4, ELF5, ELK1, ELK3, ELK4, EMX1, EMX2, EN1, EN2, EOMES, ERF, ERG, ESR1, ESR2, ESRRA, ESRRB, ESRRG, ESX1, ETS1, ETS2, ETV1, ETV2, ETV3, ETV4, ETV5, ETV6, ETV7, EVX1, EVX2, FERD3L, FEV, FEZF1, FEZF2, FIGLA, FIZ1, FLI1, FOS, FOSB, FOSL1, FOSL2, FOXA1, FOXA2, FOXA3, FOXB1, FOXB2, FOXC1, FOXC2, FOXD1, FOXD2, FOXD3, FOXD4, FOXD4L1, FOXD4L5, FOXD4L6, FOXE1, FOXE3, FOXF1, FOXF2, FOXG1, FOXH1, FOXI1, FOXI2, FOXJ1, FOXJ2, FOXJ3, FOXK1, FOXK2, FOXL1, FOXL2, FOXM1, FOXN1, FOXN2, FOXN3, FOXN4, FOXO1, FOXO3, FOXO4, FOXO6, FOXP1, FOXP2, FOXP3, FOXP4, FOXQ1, FOXR1, FOXR2, FOXS1, GABPA, GATA1, GATA2, GATA3, GATA4, GATA5, GATA6, GATAD2B, GBX1, GBX2, GCM1, GCM2, GFI1, GLI1, GLI2, GLI3, GLI4, GLIS1, GLIS2, GLIS3, GMEB1, GMEB2, GRHL1, GRHL2, GRHL3, GSC, GSC2, GSX1, GSX2, GTF3A, GZF1, HAND1, HAND2, HBP1, HDX, HELT, HES1, HES2, HES3, HES4, HES5, HES6, HES7, HESX1, HEY1, HEY2, HEYL, HHEX, HIC1, HIC2, HIF1A, HINFP, HIVEP1, HIVEP2, HIVEP3, HLF, HLX, HMBOX1, HMG20A, HMG20B, HMGB1, HMGB2, HMGB3, HMGXB3, HMGXB4, HMX1, HMX2, HMX3, HNF1A, HNF1B, HNF4A, HNF4G, HOMEZ, HOPX, HOXA1, HOXA10, HOXA11, HOXA13, HOXA2, HOXA3, HOXA4, HOXA5, HOXA6, HOXA7, HOXA9, HOXB1, HOXB13, HOXB2, HOXB3, HOXB4, HOXB5, HOXB6, HOXB7, HOXB8, HOXB9, HOXC10, HOXC11, HOXC12, HOXC13, HOXC4, HOXC5, HOXC6, HOXC8, HOXC9, HOXD1, HOXD10, HOXD11, HOXD12, HOXD13, HOXD3, HOXD4, HOXD8, HOXD9, HSF1, HSF2, HSF4, HSFX2, HSFY2, ID1, ID2, ID3, ID4, IKZF1, IKZF2, IKZF3, IKZF4, IKZF5, INSM1, INSM2, IRF1, IRF2, IRF3, IRF4, IRF5, IRF6, IRF7, IRF8, IRF9, IRX1, IRX2, IRX3, IRX4, IRX5, IRX6, ISL1, ISL2, ISX, JARID2, JDP2, JUN, JUNB, JUND, KAT7, KDM5A, KDM5B, KDM5C, KDM5D, KLF1, KLF10, KLF11, KLF12, KLF13, KLF14, KLF15, KLF16, KLF17, KLF2, KLF3, KLF4, KLF5, KLF6, KLF7, KLF8, KLF9, L3MBTL1, L3MBTL4, LBX1, LBX2, LCOR, LCORL, LEF1, LEUTX, LHX1, LHX2, LHX3, LHX4, LHX5, LHX6, LHX8, LHX9, LIN28A, LIN28B, LITAF, LMX1A, LMX1B, LYL1, MAF, MAFA, MAFB, MAFF, MAFG, MAFK, MAX, MAZ, MBD1, MBD2, MBD3, MBD4, MECOM, MECP2, MEF2A, MEF2B, MEF2C, MEF2D, MEIS1, MEIS2, MEIS3, MEOX1, MEOX2, MESP1, MESP2, MGA, MIER3, MITF, MIXL1, MLX, MLXIP, MLXIPL, MNT, MNX1, MSC, MSGN1, MSX1, MSX2, MTA1, MTA2, MTA3, MTF1, MXD1, MXD3, MXD4, MXI1, MYB, MYBL1, MYBL2, MYC, MYCL, MYCN, MYF5, MYF6, MYNN, MYOD1, MYOG, MYRF, MYSM1, MYT1, MYT1L, MZF1, NANOG, NCOR1, NCOR2, NEUROD1, NEUROD2, NEUROD4, NEUROD6, NEUROG1, NEUROG2, NEUROG3, NFAT5, NFATC1, NFATC2, NFATC3, NFATC4, NFE2, NFE2L1, NFE2L2, NFE2L3, NFIA, NFIB, NFIC, NFIL3, NFIX, NFKB1, NFKB2, NFX1, NFXL1, NFYA, NFYB, NFYC, NHLH1, NHLH2, NOBOX, NOTO, NPAS1, NPAS2, NPAS3, NPAS4, NR0B1, NR0B2, NR1D1, NR1D2, NR1H2, NR1H3, NR1I2, NR1I3, NR2C1, NR2C2, NR2E1, NR2E3, NR2F1, NR2F2, NR2F6, NR3C1, NR3C2, NR4A1, NR4A2, NR4A3, NR5A1, NR5A2, NR6A1, NRF1, NRL, NSD2, OLIG1, OLIG2, OLIG3, ONECUT1, ONECUT2, ONECUT3, OSR1, OSR2, OTP, OTX1, OTX2, OVOL1, OVOL2, OVOL3, PATZ1, PAX1, PAX2, PAX3, PAX4, PAX5, PAX6, PAX7, PAX8, PAX9, PBRM1, PBX1, PBX2, PBX3, PBX4, PCNA, PDX1, PGR, PHOX2A, PHOX2B, PIAS1, PIAS2, PIAS3, PIAS4, PITX1, PITX2, PITX3, PKNOX1, PKNOX2, PLAG1, PLAGL1, PLAGL2, PMS1, POLR2A, POLR2D, POU1F1, POU2F1, POU2F2, POU2F3, POU3F1, POU3F2, POU3F3, POU3F4, POU4F1, POU4F2, POU4F3, POU5F1, POU5F1B, POU6F1, POU6F2, PPARA, PPARD, PPARG, PRDM1, PRDM12, PRDM13, PRDM14, PRDM15, PRDM16, PRDM2, PRDM4, PRDM5, PRDM6, PRDM8, PRDM9, PROP1, PROX1, PROX2, PRRX1, PRRX2, PTF1A, RARA, RARB, RARG, RAX, RAX2, RBAK, RCOR1, RCOR2, RCOR3, REL, RELA, RELB, REPIN1, RERE, REST, RFX1, RFX2, RFX3, RFX4, RFX5, RFX6, RFX7, RHOXF1, RHOXF2B, RNF138, RORA, RORB, RORC, RPA3, RPL23A, RPL9, RREB1, RUNX1, RUNX2, RUNX3, RXRA, RXRB, RXRG, SALL1, SALL2, SALL3, SALL4, SATB1, SATB2, SCRT1, SCRT2, SCX, SEBOX, SETDB1, SETDB2, SHOX, SHOX2, SIM1, SIX1, SIX2, SIX3, SIX4, SIX5, SIX6, SMAD1, SMAD2, SMAD3, SMAD4, SMAD5, SMAD6, SMAD7, SMAD9, SMARCE1, SNAI1, SNAI2, SNAI3, SNAPC4, SOHLH1, SOHLH2, SOX1, SOX10, SOX11, SOX12, SOX13, SOX14, SOX15, SOX17, SOX18, SOX2, SOX21, SOX3, SOX30, SOX4, SOX5, SOX6, SOX7, SOX8, SOX9, SP1, SP100, SP110, SP140, SP140L, SP2, SP3, SP4, SP5, SP6, SP7, SP8, SP9, SPDEF, SPI1, SPIB, SPIC, SPZ1, SREBF1, SREBF2, SRF, SRY, SSRP1, ST18, STAT1, STAT2, STAT3, STAT4, STAT5A, STAT5B, STAT6, SUB1, TADA2A, TADA2B, TAL1, TAL2, TBR1, TBX1, TBX10, TBX15, TBX18, TBX19, TBX2, TBX20, TBX21, TBX22, TBX3, TBX4, TBX5, TBX6, TBXT, TCF12, TCF15, TCF21, TCF23, TCF3, TCF4, TCF7, TCF7L1, TCF7L2, TEAD1, TEAD2, TEAD3, TEAD4, TEF, TERB1, TERF1, TERF2, TFAM, TFAP2A, TFAP2B, TFAP2C, TFAP2D, TFAP2E, TFAP4, TFCP2, TFCP2L1, TFDP1, TFDP2, TFDP3, TFE3, TFEB, TFEC, TGIF1, TGIF2, TGIF2LX, TGIF2LY, THAP1, THAP10, THAP11, THAP12, THAP2, THAP3, THAP4, THAP5, THAP6, THAP7, THAP8, THAP9, THRA, THRB, TLX1, TLX2, TLX3, TOX, TOX2, TOX3, TOX4, TP53, TP63, TP73, TRERF1, TRPS1, TSC22D1, TSC22D2, TSC22D3, TSC22D4, TSHZ1, TSHZ3, TTF1, TUB, TULP1, TULP2, TULP3, TULP4, TWIST1, TWIST2, UBP1, UBTF, UBTFL1, UNCX, USF1, USF2, USF3, VAX1, VAX2, VDR, VENTX, VEZF1, VSX1, VSX2, WT1, XBP1, YBX1, YBX2, YBX3, YY1, YY2, ZBED1, ZBED2, ZBED3, ZBED4, ZBTB1, ZBTB10, ZBTB11, ZBTB12, ZBTB14, ZBTB16, ZBTB17, ZBTB18, ZBTB2, ZBTB20, ZBTB21, ZBTB24, ZBTB25, ZBTB26, ZBTB3, ZBTB32, ZBTB33, ZBTB34, ZBTB35, ZBTB37, ZBTB38, ZBTB4, ZBTB40, ZBTB41, ZBTB42, ZBTB43, ZBTB44, ZBTB45, ZBTB46, ZBTB47, ZBTB48, ZBTB49, ZBTB6, ZBTB7A, ZBTB7B, ZBTB7C, ZBTB8A, ZEB1, ZEB2, ZFAT, ZFHX3, ZFHX4, ZFP1, ZFP14, ZFP2, ZFP28, ZFP3, ZFP30, ZFP36, ZFP36L1, ZFP37, ZFP41, ZFP42, ZFP57, ZFP62, ZFP64, ZFP69, ZFP69B, ZFP82, ZFP90, ZFP91, ZFP92, ZFPM1, ZFPM2, ZFX, ZFY, ZGLP1, ZHX1, ZHX2, ZHX3, ZIC1, ZIC2, ZIC3, ZIC4, ZIC5, ZIK1, ZIM2, ZIM3, ZKSCAN1, ZKSCAN2, ZKSCAN3, ZKSCAN4, ZKSCAN5, ZKSCAN7, ZKSCAN8, ZMIZ1, ZMIZ2, ZNF10, ZNF100, ZNF101, ZNF107, ZNF112, ZNF114, ZNF117, ZNF12, ZNF121, ZNF124, ZNF132, ZNF133, ZNF134, ZNF135, ZNF136, ZNF138, ZNF14, ZNF140, ZNF141, ZNF142, ZNF143, ZNF146, ZNF148, ZNF154, ZNF155, ZNF157, ZNF16, ZNF160, ZNF165, ZNF169, ZNF17, ZNF174, ZNF175, ZNF177, ZNF18, ZNF180, ZNF181, ZNF182, ZNF184, ZNF189, ZNF19, ZNF195, ZNF197, ZNF2, ZNF20, ZNF200, ZNF202, ZNF205, ZNF207, ZNF208, ZNF211, ZNF212, ZNF213, ZNF214, ZNF215, ZNF217, ZNF219, ZNF22, ZNF221, ZNF222, ZNF223, ZNF224, ZNF225, ZNF226, ZNF227, ZNF229, ZNF23, ZNF230, ZNF232, ZNF233, ZNF234, ZNF235, ZNF236, ZNF239, ZNF24, ZNF248, ZNF25, ZNF250, ZNF251, ZNF253, ZNF254, ZNF256, ZNF257, ZNF26, ZNF263, ZNF264, ZNF266, ZNF267, ZNF268, ZNF273, ZNF274, ZNF275, ZNF276, ZNF277, ZNF28, ZNF280D, ZNF281, ZNF282, ZNF283, ZNF284, ZNF285, ZNF286A, ZNF287, ZNF292, ZNF296, ZNF3, ZNF30, ZNF300, ZNF302, ZNF304, ZNF311, ZNF317, ZNF318, ZNF319, ZNF32, ZNF320, ZNF322, ZNF324, ZNF324B, ZNF329, ZNF331, ZNF333, ZNF334, ZNF335, ZNF337, ZNF33A, ZNF33B, ZNF34, ZNF341, ZNF343, ZNF345, ZNF347, ZNF35, ZNF354A, ZNF354B, ZNF354C, ZNF358, ZNF362, ZNF366, ZNF367, ZNF37A, ZNF382, ZNF383, ZNF384, ZNF391, ZNF394, ZNF396, ZNF397, ZNF398, ZNF407, ZNF408, ZNF41, ZNF410, ZNF414, ZNF415, ZNF416, ZNF417, ZNF418, ZNF419, ZNF420, ZNF423, ZNF425, ZNF426, ZNF429, ZNF43, ZNF430, ZNF431, ZNF432, ZNF433, ZNF436, ZNF439, ZNF44, ZNF440, ZNF441, ZNF442, ZNF443, ZNF444, ZNF445, ZNF446, ZNF449, ZNF45, ZNF454, ZNF460, ZNF461, ZNF467, ZNF468, ZNF470, ZNF471, ZNF473, ZNF479, ZNF48, ZNF480, ZNF483, ZNF484, ZNF485, ZNF486, ZNF490, ZNF491, ZNF492, ZNF493, ZNF496, ZNF497, ZNF500, ZNF501, ZNF502, ZNF503, ZNF506, ZNF507, ZNF510, ZNF512B, ZNF513, ZNF514, ZNF516, ZNF517, ZNF519, ZNF521, ZNF524, ZNF526, ZNF527, ZNF528, ZNF529, ZNF530, ZNF532, ZNF534, ZNF536, ZNF540, ZNF541, ZNF543, ZNF544, ZNF546, ZNF547, ZNF548, ZNF549, ZNF550, ZNF551, ZNF552, ZNF554, ZNF555, ZNF556, ZNF557, ZNF558, ZNF559, ZNF560, ZNF561, ZNF562, ZNF563, ZNF564, ZNF565, ZNF566, ZNF567, ZNF568, ZNF569, ZNF57, ZNF570, ZNF571, ZNF572, ZNF573, ZNF574, ZNF575, ZNF576, ZNF577, ZNF579, ZNF580, ZNF581, ZNF582, ZNF583, ZNF584, ZNF585A, ZNF585B, ZNF586, ZNF587, ZNF589, ZNF592, ZNF593, ZNF594, ZNF596, ZNF597, ZNF599, ZNF600, ZNF606, ZNF607, ZNF610, ZNF611, ZNF613, ZNF614, ZNF615, ZNF616, ZNF619, ZNF620, ZNF621, ZNF623, ZNF624, ZNF625, ZNF626, ZNF627, ZNF628, ZNF629, ZNF630, ZNF639, ZNF641, ZNF646, ZNF648, ZNF649, ZNF652, ZNF653, ZNF655, ZNF658, ZNF660, ZNF662, ZNF664, ZNF665, ZNF667, ZNF668, ZNF669, ZNF670, ZNF671, ZNF672, ZNF674, ZNF675, ZNF676, ZNF677, ZNF678, ZNF679, ZNF680, ZNF681, ZNF682, ZNF683, ZNF684, ZNF687, ZNF688, ZNF689, ZNF691, ZNF692, ZNF695, ZNF696, ZNF697, ZNF699, ZNF7, ZNF70, ZNF700, ZNF701, ZNF703, ZNF705A, ZNF705D, ZNF705G, ZNF706, ZNF707, ZNF708, ZNF709, ZNF71, ZNF710, ZNF711, ZNF713, ZNF714, ZNF716, ZNF717, ZNF726, ZNF732, ZNF736, ZNF737, ZNF74, ZNF740, ZNF746, ZNF749, ZNF75A, ZNF75D, ZNF76, ZNF763, ZNF764, ZNF765, ZNF766, ZNF768, ZNF77, ZNF770, ZNF771, ZNF772, ZNF773, ZNF774, ZNF775, ZNF776, ZNF777, ZNF778, ZNF780A, ZNF780B, ZNF782, ZNF783, ZNF784, ZNF785, ZNF786, ZNF787, ZNF789, ZNF79, ZNF790, ZNF791, ZNF792, ZNF793, ZNF799, ZNF8, ZNF80, ZNF800, ZNF805, ZNF808, ZNF81, ZNF813, ZNF814, ZNF816, ZNF821, ZNF823, ZNF827, ZNF83, ZNF831, ZNF836, ZNF837, ZNF84, ZNF841, ZNF844, ZNF845, ZNF846, ZNF85, ZNF852, ZNF860, ZNF865, ZNF875, ZNF878, ZNF879, ZNF880, ZNF90, ZNF91, ZNF92, ZNF93, ZNF98, ZNF99, ZPR1, ZSCAN1, ZSCAN10, ZSCAN12, ZSCAN16, ZSCAN2, ZSCAN20, ZSCAN21, ZSCAN22, ZSCAN23, ZSCAN25, ZSCAN26, ZSCAN29, ZSCAN30, ZSCAN31, ZSCAN32, ZSCAN4, ZSCAN5A, ZSCAN5B, ZSCAN9, ZXDA, ZXDB, ZXDC, ZZZ3

Column: NIHMS1646233-supplement-1.xlsx-Supplementary_Table_5-Supplementary_Table_5
Caption: RNAs per domain (1,402 transcription factor targets, 481 kinase targets, 176 epigenetic targets; see **Supplementary Tables 1**)
Genes (83): BRD8, BUB1B, CBFB, CDK11B, CHD7, CHEK1, CLK1, COQ8A, CSK, CSNK2A2, DEAF1, DOT1L, DSTYK, DYRK1A, EGFR, EP300, FEZF2, FGFR1, FOSL1, FOXC2, GATA4, GFI1, GLI4, HOXB6, INO80, IRF7, JUN, JUNB, KDM1A, KDM2A, KLF6, KMT2D, KMT5B, LATS2, LHX1, MAFA, MAP2K7, MAP3K1, MAPK1, MAPKAPK2, MITF, MTF1, MYBL1, NFAT5, NFATC2, NFYA, NR1I2, NSD1, PBRM1, PKN2, PLK1, PLK2, POLR2A, PRKAA1, PRKCE, PRP4K, PTK2, RAF1, RELB, RIPK2, RPL9, RUNX3, SETD1B, SIX5, SOX10, SOX5, SP1, SRC, SRF, STK11, TADA2B, TGIF1, THAP11, THAP12, TLK2, TP73, VDR, VEZF1, YBX1, ZBTB17, ZEB2, ZFP57, ZFX
